Gene lists read by software from the paper's tables and supplementary files (Rummagene). Names were converted to human gene symbols, whatever the organism studied; row order is not kept.

Genes (7): CYP1A2, CYP2B6, CYP2C19, CYP2C8, CYP2C9, CYP2D6, CYP2E1
Column: DataSheet1.docx-5-CYP_isoforms

Paper: PMC11211886
